Gene lists read by software from the paper's tables and supplementary files (Rummagene). Names were converted to human gene symbols, whatever the organism studied; row order is not kept.

Genes (138): ABI2 ADCY1 AGPS AKR1D1 ARMC9 ASB4 ATG9A ATP5MC3 ATXN7L1 BAZ2B BOLL BUD23 CAB39 CACNA2D1 CALCRL CALD1 CALN1 CARF CASP10 CASP8 CCDC192 CCM2 CDK14 CERS6 CFLAR CHN1 CNOT4 CNOT9 CNTNAP2 COG5 COL5A2 CREB1 CREB5 CROCC2 CRPPA CTNNA3 CTNND2 CUL1 DAZAP2 DCAF17 DDX10 DNAJC10 DOCK10 DOCK8 DPP6 DYNC1I2 EFHD1 ELMO1 EPDR1 EPHA4 FAM117B GAL3ST2 GK5 GLS GNA12 GTF2I GTF2IRD1 HDAC4 HDAC9 HECW2 HSD17B6 ICA1L IFT54 IGFBP2 IMMP2L IRS1 KBTBD2 KCNH7 KIF1A LMNA MAD1L1 MAGI2 MAP3K20 MET METAP1D METTL8 MFSD6 MTX2 MYO1G MYO3B NAB1 NDUFA10 NOP14 NRF1 NRP2 OLA1 PARD3B PDE11A PID1 PIK3C3 PILRA PKP4 PLCD4 PLXNA4 PNKD PON1 POU6F2 PTPRN RADIL RBMS1 RELN RFC2 SAG SAMTOR SCN2A SCN7A SDK1 SF3B1 SLC23A3 SMURF1 SNX13 SP3 SRPK2 STK39 SUGCT TAFA1 TANC1 TANK TRRAP TYW5 UBE2E3 UMAD1 UPP2 VEPH1 VOPP1 VPS13C VPS50 VWC2 VWDE WDFY1 WDR75 WNT2 ZC3H15 ZFHX3 ZFP2 ZNF536 ZNF699 ZYG11B
Column: 41467_2023_41926_MOESM13_ESM.xlsx-SD11-Unnamed_5
Caption: of mutation-negative meningiomas, including some samples that acquired the SCNAs described above (Supplementary Data **11**)  Supplementary Data 11

Genes (119): AATF ACSS2 AGAP1 AGPS AHCYL2 AKR1D1 ANKMY1 ANO7 ATP6V0A4 BMPER BUD23 C8orf34 CACNA2D1 CAPN10 CASP10 CASP8 CCNYL1 CFLAR CHCHD3 CHN1 CNTNAP2 COG5 COL4A4 COL5A2 COPS7B CREB3L2 CREB5 CROCC2 CSMD1 CTNND2 CUX1 DAZAP2 DGKD DGKI DNPEP DOCK10 DOCK4 DPP6 EFHD1 EWSR1 EXOC4 FAM180A FARP2 FASTKD1 FOSB FRZB FSCN3 GAL3ST2 GK5 GMPPA GORASP2 GPC1 GPR35 GTF2I GTF2IRD1 HDAC4 HDLBP HECW2 HYCC2 IFT54 IGFBP2 IHH ILKAP IRS1 JAKMIP2 KIAA1549 KIF1A KLF14 LAMB1 LHFPL3 LRMDA LRRFIP1 LYRM7 MET MLPH MTERF1 NBEAL1 NDUFA10 NRF1 OLA1 PASK PAXIP1 PDE11A PER2 PGAP1 PLCL1 PLXNA4 PSMD1 PTPRN2 RAB17 RAMP1 RAPGEF4 RFTN2 RNPEPL1 SAMTOR SARAF SEPTIN2 SF3B1 SKA3 SLC23A3 SLC37A3 SLC40A1 SMARCAL1 SNX11 SP140 SRPK2 ST8SIA5 STAT4 TAFA1 TRRAP TTN UPP2 USP37 VPS13C WDR75 ZFAND2B ZFHX3 ZNF862 ZYG11A
Column: 41467_2023_41926_MOESM13_ESM.xlsx-SD11-Unnamed_6
Caption: of mutation-negative meningiomas, including some samples that acquired the SCNAs described above (Supplementary Data **11**)  Supplementary Data 11

Genes (1941): A4GALT AARD ABCA5 ABCA8 ABCB1 ABCC1 ABCC4 ABCC9 ABCD3 ABCG1 ABHD3 ABI3 ABI3BP ABRACL ACAA2 ACKR2 ACKR3 ACSF2 ACSL5 ACTA2 ADAM12 ADAM28 ADAMTS12 ADAMTS17 ADAMTS19 ADAMTS2 ADAMTS5 ADAMTS7 ADAMTSL3 ADAMTSL5 ADAP2 ADARB1 ADCY4 ADCY5 ADGRB3 ADGRD1 ADGRF5 ADGRG1 ADGRG2 ADGRL4 ADORA2B ADRA1B ADRA2A ADRA2B AFAP1L1 AFDN AGBL1 AGMO AHI1 AHR AIF1 AIFM3 AJAP1 AK1 AK8 AKAP14 AKAP5 AKR1B10 ALDH1A2 ALDH3A1 ALDH3A2 ALLC ALOX15B ALOX5 ALOX5AP ALPL AMDHD1 AMER1 AMH ANGPT2 ANGPT4 ANGPTL2 ANKDD1B ANKRD18B ANKRD22 ANKRD30B ANKRD31 ANKRD33B ANKRD34B ANKRD35 ANKRD62 ANKRD65 ANLN ANO2 ANO5 ANP32B ANPEP ANTXR1 ANXA3 AOAH APBB1IP APOB APOC1 APOC2 APOL1 AR ARAP3 ARC ARFGEF3 ARHGAP15 ARHGAP18 ARHGAP20 ARHGAP22 ARHGAP28 ARHGAP4 ARHGAP44 ARHGAP45 ARHGEF15 ARHGEF28 ARHGEF3 ARHGEF33 ARHGEF35 ARHGEF5 ARID5B ARL4A ARMH4 ARNT2 ARRB1 ARSI ASAP2 ASAP3 ASB2 ASB5 ASGR2 ASPM ASS1 ASTN2 ATF3 ATP1A1 ATP1B1 ATP1B2 ATP1B4 ATP5MC3 ATP6V0C ATP8A1 ATP8B1 ATP8B3 ATP8B4 AURKB AUTS2 AVPI1 AVPR1A AVPR1B B3GALT2 B3GNT8 B4GALNT4 B4GALT2 B4GALT6 BACC1 BANF1 BATF2 BATF3 BBLN BCAR3 BCAS4 BCAT1 BCL11B BCL3 BCO2 BCORL1 BCR BDKRB2 BEND5 BGN BHLHE40 BICDL1 BIK BIN2 BIRC5 BLACAT1 BMERB1 BMP1 BMP3 BMP5 BMP6 BMPER BMPR1B BNC1 BOK BOLA2-SMG1P6 BPGM BTC BTG2 BTK BUB1 BUB1B C10orf90 C11orf52 C11orf96 C13orf42 C14orf132 C16orf89 C19orf33 C19orf38 C1QA C1QB C1QC C1QTNF12 C1QTNF2 C1orf115 C1orf162 C1orf21 C2 C22orf23 C2CD4A C2CD4B C2orf66 C2orf72 C2orf81 C3AR1 C3orf70 C4A C4B C5orf47 C5orf58 C6 C6orf132 C7 C9orf50 CA11 CA12 CA3 CA4 CA8 CABLES1 CACHD1 CACNA1D CACNA1G CACNA1H CACNB2 CACNG4 CALHM6 CALML3 CALML4 CALN1 CAMK1 CAMK1G CAMK2N1 CAMTA1 CAPG CARD11 CARD16 CARD9 CARHSP1 CASZ1 CAV1 CAVIN3 CBARP CBLL1 CBR3 CBX2 CBX6 CCDC136 CCDC154 CCDC160 CCDC170 CCDC24 CCDC3 CCDC33 CCDC68 CCDC71L CCDC74A CCDC85A CCDC88B CCDC89 CCKAR CCL2 CCL26 CCL3 CCL4 CCM2L CCN2 CCNA2 CCNB2 CCND3 CCNE2 CCNI2 CCNJL CCR5 CCR9 CD101 CD14 CD163 CD2 CD200R1 CD209 CD248 CD28 CD300A CD300C CD33 CD34 CD36 CD37 CD3D CD3E CD48 CD53 CD55 CD74 CD84 CD86 CD8A CD93 CDA CDC45 CDC6 CDCA2 CDCA5 CDH1 CDH11 CDH13 CDH16 CDH2 CDH23 CDH3 CDH4 CDH6 CDK1 CDK14 CDK3 CDK6 CDKN2A CDON CEACAM4 CEACAM5 CEACAM6 CECR2 CELSR1 CEMIP2 CENPA CENPF CENPM CENPS CENPU CEP85 CERS1 CES4A CFAP126 CFAP43 CFAP47 CFAP68 CFAP91 CGNL1 CHD5 CHD7 CHGB CHMP1B CHN1 CHRD CHRM1 CHST4 CHST8 CHST9 CIITA CIT CITED4 CKAP2L CLCNKB CLDN11 CLDN5 CLEC14A CLEC3B CLEC4E CLEC7A CLGN CLIC2 CLIC3 CLIC5 CLIC6 CLIP3 CLSPN CLTCL1 CNFN CNKSR3 CNTN4 CNTNAP3B COBL COCH COL11A2 COL18A1 COL1A1 COL1A2 COL23A1 COL26A1 COL27A1 COL28A1 COL3A1 COL4A1 COL4A2 COL4A5 COL4A6 COL6A1 COL8A1 COL8A2 COL9A3 COLEC12 CORO1A CORO2B CORO6 COX6B2 COX7A1 CPA3 CPA4 CPAMD8 CPEB1 CPEB2 CPED1 CPHXL CPM CRABP1 CRABP2 CRACD CRACDL CRACR2A CRB2 CRB3 CREM CRIM1 CRIP2 CRISPLD2 CRLF1 CRYBG2 CRYGN CSDC2 CSF2RB CSPG4 CSPG5 CSRNP3 CST1 CST2 CST3 CST9 CTIF CTNNA3 CTSG CTTNBP2 CTXN3 CTXND1 CXADR CXCL10 CXCL11 CXorf49B CYB5A CYB5R3 CYBB CYFIP2 CYP17A1 CYP21A2 CYP2E1 CYP2R1 CYP3A4 CYP3A5 CYP4B1 CYTH4 DAAM2 DACT1 DACT2 DAPP1 DBP DCAF12L2 DCC DCDC2C DCUN1D3 DCX DDI1 DDR1 DDX11 DECR1 DEFB1 DEGS2 DENND2D DEPDC1 DGCR6L DHCR24 DHCR7 DHDH DHRS2 DHRS3 DIAPH1 DIP2B DIPK2B DIRAS2 DISP1 DIXDC1 DKK2 DLC1 DLG3 DLGAP1 DLGAP5 DLL4 DMBX1 DMTN DNAAF11 DNAAF3 DNAI4 DNAJB1 DNALI1 DNASE1L3 DNER DNM3 DOCK10 DOCK2 DOK5 DOK6 DPEP1 DPF3 DRD2 DSG2 DTHD1 DTL DUSP1 DUSP15 DUSP2 DUSP5 DUXB DYNC1I1 DYNLT4 DYSF EBF3 EBF4 ECE1 ECEL1 ECHDC3 ECSCR EDA EDIL3 EDN1 EDN3 EEF1A2 EEIG1 EFS EGF EGFL7 EGFLAM EGR1 EGR2 EHD1 EHD3 EHF EIF3L EIF4E3 EIF4EBP3 ELAPOR2 ELN ELOA2 ELOVL4 EMB EMCN EMILIN2 EML1 EML5 EMP3 ENG ENGASE ENKUR ENPEP ENPP1 ENPP4 ENPP5 EOMES EPB41L5 EPHB3 EPHX1 EPPK1 ESAM ESCO2 ESPL1 ESR1 ESYT3 ETNK2 EVA1C EVPL EVPLL EXOC3L2 EXTL1 EYA1 EYA2 EYS EZR F11R F13A1 F2R FAAH FABP5 FADS1 FAM107A FAM107B FAM124A FAM167B FAM177B FAM180B FAM199X FAM20A FAM227A FAM229A FAM3B FAM3C FAM43B FAM53A FAM78B FAM90A11 FAM90A20 FAM91A1 FAT3 FAT4 FAXC FBLN1 FBLN2 FBLN5 FBP1 FBXO2 FBXO32 FCGR1A FCGR2A FCGR2B FCGR2C FCHSD1 FCHSD2 FCN2 FER1L6 FERMT3 FGD2 FGD3 FGD5 FGD6 FGF13 FGF20 FGF5 FGF7 FGFBP3 FGR FHDC1 FHL2 FHL5 FIBIN FILIP1 FKBP1B FKBP5 FLNC FLRT2 FLT1 FLT4 FLVCR2 FMN1 FMO1 FNDC10 FNIP2 FOLR1 FOLR2 FOS FOSB FOSL2 FOXD2 FOXF2 FOXI2 FOXJ1 FOXO3 FOXO6 FPR3 FRAT1 FREM2 FRMD3 FRZB FST FSTL4 FUS FUT6 FXYD2 FXYD5 FXYD6 FXYD6-FXYD2 FXYD7 FYB1 FZD1 FZD2 FZD3 FZD4 G0S2 GAB1 GABRE GADD45B GADL1 GAL GAL3ST1 GAL3ST3 GALE GALNT1 GALNT12 GALNT16 GALNT6 GALR1 GAPT GAREM2 GAS2 GASK1A GAST GATA2 GBP5 GBP6 GBX1 GBX2 GC GCGR GCH1 GCHFR GCLM GCNT1 GCOM1 GDF10 GFPT2 GFRA1 GFUS GGA2 GIMAP2 GINS2 GIPC2 GJA4 GJA5 GJC2 GK5 GLCE GLI1 GLS2 GLUD2 GLUL GMIP GNA15 GNAZ GPC1 GPC3 GPD1 GPER1 GPNMB GPR153 GPR162 GPR20 GPR22 GPR32 GPR34 GPR65 GPR82 GPR88 GPRC5A GPRC5C GPRC6A GPT GPX3 GRB10 GREB1 GRHL3 GRIA3 GRIK1 GRIK4 GRM3 GRTP1 GSG1L GSN GUCY1A2 GUCY1B1 GZMA GZMH GZMK H1-0 H1-5 H2AC13 H2AC16 H2BC14 H2BC17 H3C2 H4C12 HACD4 HAMP HAP1 HASPIN HAUS7 HBEGF HCK HCLS1 HCN3 HECW2 HES1 HES4 HEY1 HFM1 HHIP HHIPL1 HIP1R HIPK2 HJURP HK2 HK3 HLA-DMA HLA-DMB HLA-DOA HLA-DPA1 HLA-DPB1 HLA-DQA1 HLA-DQB1 HLA-DRA HLA-DRB1 HLA-F HLF HMGB3 HMGCLL1 HMGCS1 HMMR HMSD HMX1 HOMER1 HOMER2 HOOK1 HOPX HOXC12 HPCA HPGDS HPSE HRH2 HS3ST3B1 HS6ST2 HSD3B7 HSF4 HSPA12A HSPA12B HSPA1A HSPA1B HSPB3 HSPB6 HSPD1 HSPH1 HTR1F HTR4 ID1 ID4 IDH2 IER2 IER5L IFI44L IFIT1 IFIT2 IFIT3 IFITM2 IFITM3 IFNLR1 IFNW1 IGF1 IGF1R IGFBP5 IGLL5 IGSF1 IGSF10 IGSF5 IGSF9 IKBKE IL10RA IL12A IL17D IL17RD IL17RE IL18R1 IL1RN IL20RA IL2RA IL33R IL34 IL4I1 ILDR2 IMPA1 IMPDH1 INHBB INKA1 INMT INSIG1 INSR IQCJ-SCHIP1 IQGAP3 IQUB IRAG1 IRAG2 IRAK3 IRF1 IRF5 IRF8 IRS1 ISG20 ISLR ISYNA1 ITGA1 ITGA11 ITGA2 ITGA3 ITGA5 ITGAD ITGAM ITGAX ITGB2 ITGB4 ITGB5 ITIH2 ITM2C ITPKB ITPRIPL1 JADE3 JAK2 JAKMIP2 JAM2 JAML JCAD JCHAIN JOSD1 JPH1 JPH2 JPH3 JUNB JUND KALRN KANK3 KAZALD1 KBTBD11 KBTBD8 KCNA3 KCNC4 KCND3 KCNG3 KCNH5 KCNIP1 KCNIP4 KCNJ11 KCNJ5 KCNJ8 KCNK10 KCNMB1 KCNN4 KCNQ3 KCP KCTD14 KDM1B KDM6B KDR KIAA0319 KIAA1210 KIAA1217 KIAA1549 KIAA1549L KIAA1671 KIAA1755 KIF11 KIF18B KIF21B KIF23 KIF26B KIF3C KIF4A KIF5A KIF9 KIFC1 KIFC2 KIT KLF12 KLF15 KLF4 KLF9 KLHL13 KLHL21 KLHL23 KLHL29 KLHL3 KLK10 KLK7 KLK8 KLRG2 KLRK1 KNDC1 KNL1 KRT1 KRT6A KRT6B KRTAP4-16 KRTAP5-10 KRTCAP3 KSR1 KYNU L3MBTL4 LAG3 LAIR1 LAMA5 LAMB1 LAMB3 LAMC2 LAMP3 LAMP5 LARP1B LARP6 LBH LBP LBX1 LCN2 LCNL1 LCP2 LDHD LDLR LDLRAD2 LDLRAD3 LGI3 LGR4 LGR6 LHCGR LHFPL1 LILRA1 LILRB1 LILRB2 LILRB5 LIN7A LINGO2 LINGO3 LIPG LIX1 LMNB1 LMOD1 LMX1B LONRF2 LONRF3 LPAR3 LRAT LRP2 LRP8 LRRC24 LRRC25 LRRC36 LRRC38 LRRC70 LRRC75B LRRC8C LSP1 LSR LST1 LTBP2 LTBP4 LURAP1 LUZP2 LY6E LY86 LYL1 LYNX1 LYPD6 LYPD6B LYPLAL1 LYVE1 LYZ LZTS1 MAEL MAF MAFF MAGEC2 MAL2 MAMDC2 MAMDC4 MAN1C1 MANEAL MAP2 MAP3K21 MAP3K6 MAP6D1 MAP7 MAPK15 MAPK4 MAPK8IP2 MARCHF1 MARCKSL1 MARS2 MARVELD2 MAST1 MAST2 MAT1A MATCAP2 MATN3 MB21D2 MBOAT1 MBP MCAM MCC MCM2 MCOLN3 MCUB MDFI MDGA2 MDK ME1 MEDAG MEF2C MELK MEOX1 MEOX2 MET MFAP4 MFAP5 MFGE8 MFHAS1 MGAT3 MGLL MID1 MIDN MIF MINAR1 MINDY4 MISP MKI67 MLLT11 MLNR MLPH MMP11 MMP16 MMRN1 MNDA MOB3B MOCOS MPEG1 MPPED1 MPPED2 MREG MRLN MRO MROH1 MRTFB MS4A2 MS4A4A MS4A7 MS4A8 MSLN MSMO1 MT-ATP6 MT-CO1 MT-CO2 MT-CO3 MT-CYB MT-ND3 MT-ND4L MT-ND5 MTARC1 MTMR7 MUC3A MXI1 MXRA8 MYBPC1 MYCL MYCT1 MYH14 MYLK MYLK4 MYO10 MYO1B MYO3A MYO5C MYO7A MYOZ3 MYZAP NAA11 NACAD NAGS NALCN NALF2 NAMPT NAP1L1 NCAPG NCF4 NCOA7 NCS1 NDC80 NEBL NECAB1 NEFM NEIL3 NEK2 NF2 NFAM1 NFIB NFKBID NHS NIBAN1 NID2 NISCH NLGN3 NLRP3 NLRP6 NOS1 NOSTRIN NOTUM NOX4 NPAS3 NPM2 NPR1 NPR3 NPY4R NR2F2 NR3C2 NR4A1 NR4A2 NR4A3 NRG1 NRG4 NRP2 NRXN2 NSG1 NSMF NSUN7 NT5C1B NT5DC2 NT5E NT5M NTN1 NTN3 NTNG1 NTNG2 NTRK2 NTS NUAK1 NUDT7 NUF2 NUSAP1 NXPE1 NXPE2 NXPE4 NXPH2 NXPH4 NYAP1 OAS1 OAS2 OAS3 OASL OCIAD2 OCLN OGDHL OGN OLAH OLFM2 OLFML2A OLFML3 OLR1 OMD OPTN OR2I1 OR51I2 OR51Q1 OR52D1 OR52H1 ORAI1 OSBPL6 OSCAR OSGIN2 OSM OTOG OVOL2 P2RX7 P2RY12 P2RY13 P2RY14 PADI2 PAG1 PAIP2B PAK3 PALD1 PALLD PALM2AKAP2 PALMD PAM PANK1 PAPLN PAPOLB PAQR5 PARD6A PARD6B PARM1 PBK PC PCBP4 PCDH1 PCDH12 PCDHB10 PCDHB11 PCDHB4 PCDHGA1 PCED1B PCK1 PCLO PCP4L1 PCSK2 PCSK9 PCYOX1L PDE2A PDE4A PDE4B PDE4D PDGFD PDIA5 PDK4 PDLIM1 PDZRN4 PEAK1 PEAR1 PEBP4 PECR PEMT PERCC1 PERP PFKFB4 PGD PGGHG PGM1 PGR PHACTR1 PHACTR2 PHOSPHO1 PHYHD1 PHYHIP PI16 PIANP PID1 PIK3AP1 PIK3CD PIK3CG PIK3IP1 PIK3R5 PILRA PILRB PITPNA PITPNC1 PITPNM3 PKHD1L1 PKP2 PLA2G3 PLAAT3 PLAAT5 PLAC9 PLAT PLCB2 PLCXD3 PLCZ1 PLD4 PLEKHG1 PLEKHG3 PLEKHG4B PLEKHG5 PLEKHH2 PLEKHH3 PLG PLK3 PLN PLP1 PLP2 PLPP1 PLPPR4 PLVAP PLXNA2 PMM1 PMP22 PNP PODN POF1B POTEC POTEI POTEM POU5F1B PPARGC1A PPDPF PPFIBP2 PPL PPP1R12B PPP1R14C PPP1R15A PPP1R36 PPP1R9A PPP2R2C PPTC7 PRAF2 PRAG1 PRAM1 PRC1 PRDM1 PREP PRICKLE1 PRIMA1 PRKAR2B PRKCZ PRMT8 PROM1 PRPSAP1 PRR16 PRR29 PRRG3 PRRT1 PRRX2 PRSS35 PRSS36 PRTG PRX PSAT1 PSORS1C1 PSTPIP1 PTCH1 PTCH2 PTER PTGDR PTGDS PTGER2 PTGER4 PTGFRN PTGS2 PTH2R PTHLH PTP4A1 PTP4A3 PTPN14 PTPN6 PTPRB PTPRC PTPRCAP PTPRD PTPRE PTPRO PTTG1 PYGB PYY QPCT QRFPR RAB11FIP1 RAB11FIP3 RAB17 RAB33A RAB36 RAB38 RAB39A RAB3D RAB44 RAB6B RAD18 RAD21 RAD51 RADIL RAMP2 RAP1GAP RAPGEF4 RAPGEFL1 RARB RASAL3 RASD1 RASD2 RASGRP1 RASSF2 RASSF7 RASSF8 RBP1 RBP4 RBP7 RBPMS2 RCAN2 RCL1 RCN1 RDH10 REC8 REEP1 RELL2 REN RERG RETREG1 RFLNA RFTN1 RGS13 RGS16 RGS18 RGS22 RGS3 RGS7BP RGS9 RGS9BP RHBDD2 RHEX RHOBTB3 RHOJ RHPN2 RIBC2 RIMBP2 RIMKLA RIMS4 RMI2 RNASE1 RNASE6 RND3 RNF157 RNF180 RNF24 RNLS ROBO1 ROR1 RP1 RPL22L1 RPL27 RPL28 RPL3 RPL37A RPL39 RPL41 RPLP1 RPS12 RPS15 RPS15A RPS16 RPS21 RPS23 RPS27 RPS27A RPS28 RPS29 RPS3 RPS3A RPS4X RPS6KA2 RPS8 RSPH9 RTL6 RTL8A RTN4R RUBCNL RUNDC3B RUNX1T1 RUNX2 RYR2 S100A11 S100A6 S1PR1 SACK1G SACK1H SALL1 SALL4 SAMD10 SAMD14 SAMD5 SAPCD1 SAPCD2 SASH1 SASH3 SAXO4 SBNO2 SCD SCEL SCIN SCN2B SCN4A SCN4B SCO2 SCUBE1 SDCBP SDK2 SDR16C5 SEC14L2 SEC14L6 SEL1L2 SEL1L3 SELE SELENOP SELPLG SEMA3B SEMA3C SEMA4D SEMA5B SEMG2 SEPTIN11 SEPTIN5 SEPTIN6 SERPINA1 SERPINB10 SERPIND1 SERPINF1 SERPINF2 SETBP1 SFMBT1 SFRP1 SFRP2 SFRP4 SFXN4 SGCD SGMS2 SH2D3C SH3BGRL3 SHC2 SHISA6 SHISA8 SHISAL1 SIDT2 SIGLEC1 SIGLEC10 SIGLEC6 SIGLEC8 SIGLEC9 SIK1 SIRPB2 SIX2 SLA SLAIN1 SLAMF8 SLBP SLC13A3 SLC14A2 SLC15A1 SLC15A5 SLC16A12 SLC16A14 SLC16A2 SLC16A6 SLC16A9 SLC17A1 SLC17A3 SLC18A2 SLC1A3 SLC1A5 SLC20A2 SLC22A17 SLC22A23 SLC22A3 SLC22A6 SLC22A8 SLC24A3 SLC25A29 SLC26A2 SLC26A7 SLC27A3 SLC29A1 SLC2A3 SLC2A5 SLC35F2 SLC35G1 SLC37A2 SLC38A11 SLC38A8 SLC39A14 SLC39A4 SLC47A1 SLC4A4 SLC4A7 SLC5A6 SLC6A13 SLC6A20 SLC6A6 SLC7A11 SLC7A2 SLC7A5 SLC7A8 SLC8A1 SLC9B2 SLC9C1 SLC9C2 SLCO1C1 SLCO2A1 SLCO2B1 SLCO3A1 SMAP2 SMDT1 SMIM1 SMIM10L2A SMOC2 SMOX SMPDL3B SMTN SMTNL2 SNAI2 SNAP91 SNTG2 SNX20 SNX7 SOCS3 SORBS1 SORCS2 SORL1 SOWAHD SOX11 SOX13 SOX15 SOX17 SOX18 SOX8 SP140 SP8 SPATA31H1 SPATA9 SPATS2L SPI1 SPINT2 SPIRE1 SPON1 SPTB SPTLC3 SQLE SREBF2 SRL SRPX SRSF12 SSPN SSTR4 ST3GAL5 ST6GALNAC1 ST6GALNAC2 STAB1 STAG3 STARD4 STARD5 STARD8 STARD9 STIM2 STIMATE STK17B STK26 STK32B STMN1 STOX1 STRA6 STRIP2 STUM STYXL2 SUGCT SUPT3H SUSD1 SUSD3 SUSD4 SVEP1 SVOP SYBU SYK SYN2 SYNDIG1 SYNE2 SYNGR1 SYT2 SYT7 SYTL3 TAFA5 TAGAP TASL TAX1BP3 TBC1D9 TBX21 TCEA3 TCEAL2 TCF4 TCIM TCN2 TDRD15 TDRP TEC TEDC2 TENM2 TENM3 TENM4 TENT5B TESK2 TEX14 TEX15 TEX2 TEX36 TFEC THBS1 THEMIS TIE1 TINF2 TIPE2 TIPE3 TJP1 TK1 TLE2 TLL1 TLL2 TLR10 TLR2 TLR7 TLR8 TLX1 TM4SF18 TM7SF2 TMC8 TMEM108 TMEM125 TMEM132B TMEM139 TMEM150B TMEM150C TMEM156 TMEM169 TMEM178A TMEM196 TMEM205 TMEM240 TMEM25 TMEM265 TMEM38A TMEM51 TMEM53 TMEM54 TMEM59L TMEM88 TMEM97 TMOD1 TMTC4 TNF TNFAIP2 TNFRSF21 TNFRSF25 TNFSF8 TNNC1 TOB1 TOB2 TOP1MT TOP2A TOR4A TP53I11 TP53INP2 TPD52 TPM2 TPMT TPO TPSAB1 TPSB2 TPX2 TRAF3IP3 TRAF4 TRAF5 TREM1 TREM2 TRHR TRIB1 TRIM2 TRIM59 TRIM7 TRIO TRIOBP TRNP1 TROAP TRPM2 TRPM3 TRPM4 TRPM8 TRPV4 TRPV6 TSC22D1 TSC22D2 TSC22D3 TSHZ2 TSHZ3 TSKU TSPAN1 TSPAN12 TSPAN13 TSPAN14 TSPAN33 TSPYL5 TST TTBK1 TTC29 TTC9 TTLL1 TTLL12 TTR TUBA4A TUBA4B TUBB2A TUBB3 TXK UBA7 UBD UBE2C UBE2QL1 UBQLN3 UBQLNL UCK2 UGCG UGT3A2 UHRF1 UNC13C UNC5B UNC5C UNC5D UPK3B UQCC5 URB1 USH1C USP17L2 USP17L7 USP2 USP53 USP54 UST VAMP1 VAMP8 VAT1 VAT1L VAV1 VCAN VENTX VIT VN1R1 VPS37D VSTM2L VSTM4 VSTM5 VTCN1 VWA1 VWA7 WBP1L WDFY4 WDR54 WDR86 WFDC2 WFS1 WNK2 WNK4 WNT10B WNT16 WNT5B WNT6 XPNPEP2 XYLT1 YPEL1 ZC2HC1C ZCCHC12 ZFP36 ZFP36L1 ZFP92 ZNF366 ZNF367 ZNF385B ZNF385D ZNF436 ZNF503 ZNF518B ZNF593OS ZNF618 ZNF648 ZNF676 ZNF728 ZNF804A ZNF831 ZNF860 ZNF888 ZWINT
Column: 41467_2023_41926_MOESM15_ESM.xlsx-SD13-Unnamed_3
Caption: Supplementary Data 13

Genes (8): CNPPD1 IGFBP2 IGFBP5 IHH NHEJ1 RETREG2 SLC23A3 TNS1
Column: 41467_2023_41926_MOESM22_ESM.xlsx-Figure5h-symbol
Caption: Source Data

Paper: PMC10560290
